Paper: PMC10703688
Gene lists read by software from the paper's tables and supplementary files (Rummagene). Names were converted to human gene symbols, whatever the organism studied; row order is not kept.

Column: 41588_2023_1540_MOESM11_ESM.xlsx-5E-gene_name
Caption: **Source data**  Statistical source data for Extended Data Fig. 5
Genes (78): ABL1 ALK APC AR ARID1A ASXL1 ATM BCL2 BCOR BRAF BRCA1 BRCA2 BRINP3 CBL CCND1 CDH1 CDK4 CDK6 CDKN2A CDKN2B CHD1 CTNNB1 DNMT3A EGFR EP300 ERBB2 ERBB3 ERBB4 ESR1 ETV6 EZH2 FANCL FBXW7 FGFR1 FGFR2 FGFR3 FLT3 GNB1 IDH1 IKZF1 JAK1 JAK2 KDM6A KDR KIT KRAS MAP2K1 MDM2 MET MLH1 NCOA2 NOTCH1 NOTCH2 NTRK1 PDGFRA POLE PTCH1 PTEN PTPN11 RAD21 RB1 RET RUNX1 SEPTIN14 SETBP1 SETD2 SF1 SH2B3 SMAD4 SMARCB1 STAG2 STK11 SUZ12 TET2 TP53 TSC1 TSC2 WT1
